Gene lists read by software from the paper's tables and supplementary files (Rummagene). Names were converted to human gene symbols, whatever the organism studied; row order is not kept.

Genes (86): ABCC11, ACIN1, ALK, AR, ARID2, ATM, BARD1, BCOR, BRCA2, CDH23, CDK8, CEBPA, CIC, CREBBP, CSF1R, DDR1, DNMT3A, EGFR, EP300, EPHA2, EPHB2, ERBB2, ERRFI1, FANCM, FAT1, FAT2, FBXW7, FGFR4, FLCN, FLI1, FLT3, FLT4, FOXA1, FXR1, GRIN2A, GRM3, HCLS1, HGF, HOXB13, INPP4B, INPP5D, JAK2, JAK3, KDM5C, KEAP1, KMT2C, KRAS, LRP1B, LZTS1, MED12, MET, MLH3, MSH6, MTOR, MYC, NCOR1, NF1, NF2, NSD1, NTRK3, PDK1, PIK3CG, POLD1, POLE, POM121L12, PREX2, PTEN, PTPRD, RB1, RNF43, ROS1, SDHD, SERPINB3, SLIT2, SMAD4, SMARCA4, SOX2, STK11, TCF7L2, TOP1, TP53, TP73, TUBA3C, VEGFA, WT1, ZMAT3
Column: medi-100-e24159-s003.docx-1-Gene

Genes (145): ABCC11, ABL2, ACVR1B, AKT2, AKT3, ALK, AMER1, APC, AR, ARAF, ARID1B, ASXL1, ATM, ATR, ATRX, AXIN2, BCAS1, BCOR, BLM, BRAF, BRCA2, BRD2, BRD3, BTK, CASP8, CCNE1, CCT3, CDH1, CDK13, CDK6, CDKN1B, CDKN2A, CEBPA, CHEK1, CHEK2, CIC, CRLF2, CTCF, DDR1, DICER1, DNMT3A, EGFR, ELMO1, EP300, EPHA5, EPHB6, ERBB2, ERBB4, EZH2, FAM135B, FANCA, FAT1, FAT2, FBXW7, FCGR2B, FGFR1, FLT3, FUBP1, GNAS, GRIN2A, H3-5, HCLS1, HCN1, HDAC1, HDAC4, HOXB13, IGF1R, IL7R, INPP4B, IRS2, JAK3, KAT6A, KDM5A, KDM5C, KEAP1, KMT2A, KRAS, LCP1, LRP1B, MAGI2, MAML2, MAP3K1, MAPK1, MAPK3, MAX, MED12, MEF2C, MSH3, MTOR, MYCL, MYCN, NAV3, NF1, NFE2L2, NOTCH1, NOTCH2, NOTCH3, NOTCH4, NTRK1, OR2T4, OR4C6, PAX5, PCK1, PIK3CA, PIK3CG, PMS1, PMS2, POLD1, POLE, PPM1D, PSMB1, PTCH2, PTEN, PTPRD, RAD50, RANBP2, RB1, RBM10, RET, RICTOR, RNF43, ROBO3, ROS1, RUNX1, SDHB, SERPINB4, SETBP1, SETD2, SF3B1, SGCZ, SLIT2, SMAD4, SMARCA4, SMARCE1, SOX2, SSX1, SYK, TBX3, TCF12, TOP2A, TP53, WT1, XPC, ZBTB16, ZFHX3
Column: medi-100-e24159-s003.docx-1-Gene_1

Paper: PMC7850657
